Source: Rummagene, which extracts columns of genes from supplementary tables. Genes are given as human symbols even where the study used another organism, and not in the table's order.

Genes (15): SORCS1, GNA14, ALK, MRTFA, SLC28A1, GCSH, CLSTN2, ZNF816-ZNF321P, KCNMB2, TSNAX, TMEM63C, PIEZO2, TRIM39, GABBR1, TMEM229B
Column: 12864_2024_Article_10363.nxml-Table_1-Candidate_genes_based_on_position_Intragenic_SNPs

Genes (9): ETS2, ARID1B, TENM3, DGKB, SARAF, PTPRZ1, ADGRL3, TMEFF2, EGLN1
Column: 12864_2024_Article_10363.nxml-Table_1-Candidate_genes_based_on_AD_single-cell_gene_program_intergenic_SNPs

Genes (9): TRIM26, KIF5C, TUBB, TMEFF2, ARID1B, RUNX1, EPC2, ATAT1, HLA-E
Column: 12864_2024_Article_10363.nxml-Table_2-Significant_Genes

Paper: PMC11067101
